Source: Rummagene, which extracts columns of genes from supplementary tables. Genes are given as human symbols even where the study used another organism, and not in the table's order.

Genes (20): NDRG1, MX1, G0S2, COL8A1, CHST13, LOX, HTR7, BHLHE40, CRISPLD1, FTL, FAM81A, SFRP4, G3BP2, CHGA, ENO2, CCR6, EPCAM, TOM1L1, TMEM61, PRKD3
Column: 1471-2164-14-276-S2.xls-1T_vs_1C-Gene_Symbol
Caption: Our one-way ANOVA revealed 1630 DEGs with a minimum **2**  Additional file 2We identified 1222 transcripts as being differentially expressed in the growth plate on days 1, 2 and 6 with two way ANOVA. The 1C, 2C, and 6C designations refer to the control group on days 1, 2, and 6, respectively. The 1T, 2T, and 6T designations refer to the thiram-fed group on days 1, 2 and 6, respectively. We have listed 39 transcripts in sheet 1T vs. 1C, 1086 transcripts in sheet 2T vs. 2C, and 279 transcripts in sheet 6T vs. 6C. A FC (gene expression level following administration of the thiram-containing diet compared with the control) greater than 2.0 represents upregulation, while an FC less than or equal to 2.0 represents downregulation. Ajusted p value was computed by the false discovery rate (FDR) of approximately 5% using Partek GS 6.4  Click here for file

Genes (631): EPHX4, SNAP91, RIPOR2, ANGEL2, OSGIN2, LONRF2, PCYOX1, BIRC2, PCYT2, TCP11L1, SEMA3B, TIPIN, MCAM, RGS2, PNPLA3, PSME4, AKAP12, SRBD1, BEAN1, ZNF488, ADARB1, TIPARP, PIK3CA, NPEPPS, WASHC3, ZFYVE19, RTN1, EFNA2, PTN, DIS3, ERO1A, ARSJ, BBS12, SEMA3F, LBR, SLC35A3, ANKRD11, CHGA, NUP43, LRCH2, DBNDD2, ATP10A, RNF144B, NOP14, RAB27A, MTA1, BDH1, TSN, PHF3, B4GALNT4, RNF19B, TMEM128, CACNG3, MAPK12, COA8, AZIN1, CA12, TMTC3, MXD4, LSS, MICU1, CAB39, PDE12, NRBP1, TPH2, TMBIM1, EPAS1, PTP4A1, EBF1, FARSB, ALDOC, ATF3, FANCL, RPS12, IGFBP2, GART, PER3, TCTN1, YBX3, CAB39L, DTNA, GCAT, SLC9A7, LINGO1, UTP6, NDC80, AKAP17A, TENT4B, ABLIM3, SCRN1, MATN4, MARVELD2, IMPA1, ECD, NKTR, PPP1R9B, FBXO11, NKX3-2, ALG12, SPTLC2, CHN1, LGALSL, CPZ, URB1, SFRP1, DOK7, TEC, PARD3B, TRIP13, ALG14, FIBIN, CA9, LINGO3, ACLY, TPD52L1, IFT88, JAK1, BHLHE40, PROCR, COMT, CNKSR3, KIF5B, ITGA11, LONRF3, PLA2G4A, SLC67A2, KIF23, ASCC3, UTS2R, ENPP6, SLC17A9, COQ10B, P4HA2, HOXA4, MLYCD, TOM1L1, GNPDA2, MYBL1, ZDHHC14, SLC2A3, NAV2, GPT2, ELOVL6, LRRC1, SLC8A3, DIPK1A, ENO2, DUS2, NAMPT, GRIA3, RREB1, MMP2, THPO, DDR2, CADM1, FAM13B, PANX3, SERTAD2, JUN, VIL1, SGK3, CHRD, SMOX, SLC23A2, NSDHL, ARHGAP31, TMEM117, PDP1, ELP4, GMNN, SLC16A10, ANAPC16, CSGALNACT1, APBB1IP, RERG, SLC9A6, CDKL2, CLXN, ANKRD26, LIPG, NCS1, USP1, TNIK, CHST13, GMPPB, MLLT6, TNS1, ABCB1, STAM, KIAA0513, INPP5K, SMCHD1, SHQ1, VNN1, STAT3, RHOB, DIAPH3, ADAM12, KHDRBS3, PDE4B, FDPS, PLCG1, FNDC3A, CKAP5, INTS2, DDAH1, LIMD2, OXR1, GRAMD2A, MSRA, ARHGEF6, CXXC5, COL2A1, CAMTA1, MESP2, SNCAIP, COL4A5, RASL11A, HCCS, INHBA, SPEG, HDAC1, FOXN2, SQSTM1, NSUN3, AKIP1, SNAP47, HBE1, BRD1, GCNT1, SCN4B, ENTPD6, GRHPR, MFSD12, CTSH, SGSM2, PID1, TNFRSF6B, HGSNAT, LPCAT2, BTG2, AACS, GEM, SH3KBP1, LHX8, SNAPC1, OGFRL1, AK1, TANC1, SLC61A1, LRRC73, SEC24A, ABI3, HMGCR, PPP6R3, ATOSA, SPPL2A, DMD, RBPMS2, DEPDC1, HES1, CDK2AP1, TMEM120B, ARMC9, SGK2, CNOT6, AMD1, PDSS1, SLITRK2, IL13RA1, PCSK5, UPP1, VMA21, COLGALT2, SNAI2, PTGS2, PRMT3, ANPEP, ENPP2, MAP3K5, PRICKLE1, CASP6, OXTR, HMGCS1, ST3GAL5, AQR, ZYG11B, DBX2, CRISPLD1, CNP, UGDH, JPH1, PDCD4, POSTN, SLC16A3, RERE, PPP1R27, TXNRD3, SLC2A1, SLC39A14, FABP7, STXBP6, NIBAN1, WWC1, HPX, LDLR, CPNE3, GABARAPL1, KLHL13, MATN2, BPNT1, ELOC, SLC47A1, PEX3, DCAF4, SEMA4B, CCP110, ZBED4, STRAP, FXYD6, VAT1L, SEZ6L, PHF20L1, NUFIP1, SEL1L3, POMK, LMBR1, SCUBE3, ABAT, SLC25A32, DUSP26, MEF2C, REXO1, PDE3B, EDN2, NOC3L, NIM1K, S100B, BRD9, HOXB1, RPL10A, DAB2IP, SLC37A4, KLHL5, DENND10, CCDC59, CCDC80, ZNF277, PTGER3, KLF10, GLCCI1, RDH12, PTPN21, NCKAP5, CREB3L2, ID1, FRMD4B, FNDC5, SAMD10, BPTF, PHOSPHO1, RTN4IP1, TMEM119, ZNF385B, DST, GNPTAB, HSPA2, AEBP2, CDK13, COL27A1, CHKA, ANGPTL4, RARA, SNCB, TMEM61, FOXM1, PTPRK, MRPL10, MSL1, FUNDC1, DOCK11, CPED1, ABCF2, SAMD4A, SCARB1, CPSF2, SOX8, KLHDC1, NCALD, BAZ1A, KCNK1, ATG13, LPAR1, ASRGL1, MARCKSL1, MAB21L2, ACAT2, FGFR2, FAM13A, GRAMD1B, PABIR1, FADS2, ZAR1, SEMA3E, DSCC1, F8, HIP1R, COQ8A, LRRC8D, SQLE, TMEM100, HUS1, SFRP4, LRFN5, GFPT1, FLNC, ACVR1B, LPCAT3, MAN1B1, RHOQ, LOX, BRAF, MPC1, PHF21A, DIO2, ESF1, GXYLT1, ZDHHC23, PHLPP1, RCHY1, BPNT2, CUL5, GCH1, CDH3, DNAJA1, PLA2G10, POGLUT3, MANSC1, CWC22, ACTL6A, GK5, DOP1A, TIAM2, CPNE8, DKK3, NPY, FAM168B, AK4, CPE, MYLK2, RXRA, SOCS7, RUSC2, TNMD, SLC7A5, PLSCR1, CNOT2, NPTX2, DCPS, STARD4, ZDHHC6, OIT3, TNFRSF10B, MLIP, CBFA2T2, RINT1, ELF3, P4HA1, NKX6-2, BIRC6, PXYLP1, CCDC47, CEBPB, GRHL1, TRRAP, KLF11, GOLIM4, IDI1, JAG2, DR1, THBS1, CABLES1, CCDC88C, RELCH, TNKS, ZDHHC2, INSIG1, IL12A, NUDT6, ATXN10, KTN1, KCNK5, CYB5R2, ZNF217, CLIC2, NVL, PLBD2, BORA, OGT, DYRK3, HOXA3, CSDC2, IRF6, SOCS3, SNX30, PFKFB3, CLK1, PHYKPL, NUDT19, MAB21L1, INPP4B, FLVCR2, NEK6, CRIPT, POC1B, GALNT16, ORAI1, CASTOR2, CDH1, FTL, CENATAC, ST6GALNAC4, SMPD3, CCR6, HOXA5, MID1IP1, NSMCE1, PLEKHO2, FSTL4, SGO1, MAP3K4, NAA50, GALNT3, FAM81A, LDAF1, LOXL3, CSNK1G1, DBNDD1, BFAR, POFUT4, LCLAT1, OASL, YPEL2, GSTA3, SLC38A2, TXNDC5, QSOX1, PUS1, SLC16A8, SLC38A3, ASB9, ADM, HK1, OPN5, AGPAT3, LRRC42, SCD, YWHAH, HSPA4L, SET, CAVIN2, PSME3, BAG3, DDX52, INSC, TM9SF3, G0S2, DOP1B, MEGF11, HARBI1, PPP6R2, LARP1B, PTCHD1, PPARD, SLC31A1, MLH1, UNC5C, KIF4A, GARNL3, GRTP1, RGS6, PUS10, CHCHD1, SLC2A5, SRRD, DHCR24, CENPL, PDPN, COMTD1, SRPK2, PDXDC1, HSP90AA1, GALM, LGALS3, PPP2R2B, FASN, FYTTD1, ITPKB, HIC1, RRN3, MAP2K4, PDLIM4, ANXA7, SOCS2, STXBP1, NR0B1, POC1A, SMOC2, DOT1L, GJB1, SMC4, WNT6, FAM120A, DNAJB14, MYOD1, NDRG1, ANTXRL, ARHGAP11A, PPP4R3B, SNRNP48, PKNOX2, DNAJA4, LPIN1, MID2, RORA, IGFBP4, RLBP1, HS2ST1, ARSH, ARRDC1, ZBTB1
Column: 1471-2164-14-276-S2.xls-2T_vs_2C-Gene_Symbol

Genes (138): PTN, MANSC1, TNN, DBNDD2, CREM, FAM168B, DKK3, SCG5, DENND5B, TOB1, COL6A2, TMEM135, LONRF2, DOK7, TAGAP, HPX, RGS2, PTGES, RNF144B, PRKCH, KTN1, RARA, PLAU, G0S2, COL3A1, TXNDC5, UAP1L1, SNCB, CNOT1, SEMA6A, WDR41, FLNC, GABARAPL1, COQ8A, SAMD4A, TMEM61, SMOX, ARID5B, VNN1, ORAI1, IL13RA1, CAVIN2, NPY2R, HIC1, MSL1, MARCKSL1, LOX, MLIP, NAA30, DR1, ADAM12, SNAPC1, FAM81A, SESN1, AP3D1, CDH1, SPART, MYOD1, BEND7, FBXL2, SGK1, SOCS3, SNX10, GJB1, CHGA, CAMK4, PTPN5, SLC2A3, INHBA, SOX3, NPY, STRAP, ERO1A, HDAC1, PNPLA8, AK4, SEMA3F, PLA2G4A, HK1, ADM, POSTN, HOPX, DUSP4, KLF10, DAB2IP, ENO2, CEBPB, PLSCR1, SFRP4, RAB43, BHLHE40, SPIRE1, LUM, SEMA3B, BRAF, FBLN1, CA9, MMP9, TNIP2, OASL, PAX3, HES1, STAT3, ASPN, ANPEP, COL4A5, TOM1L1, ATF3, FGFR2, BTG2, CCNG2, SBSPON, RIPK2, FTL, PCYOX1, ANGPT1, AP3S2, CSRP2, COL8A1, RREB1, CCR6, SCD, RXRA, STX7, TNFRSF11B, ABAT, YPEL2, PTGS2, MMP13, LAMP2, SLC61A1, FNDC3A, CD74, FAM13A, SLC16A3, PPP6R2, ID1, OSGIN2
Column: 1471-2164-14-276-S2.xls-6T_vs_6C-Gene_Symbol

Genes (40): CHAC1, FTL, PLCD1, CHST13, PCSK5, CCR6, SFRP4, DUSP1, WFIKKN2, SLC6A2, GARRE1, TOM1L1, NT5DC1, PTGER4, HS3ST1, PRKD3, FGF13, SH2D4A, MAP7D3, BHLHE40, EPDR1, RPL21, CHGA, CRISPLD1, CCL17, NDRG1, TMEM61, G0S2, RHOB, COL8A1, CARMIL1, EEIG1, LOX, INPP4A, FAM81A, ENO2, HTR7, OPRL1, AVPR2, VNN1
Column: 1471-2164-14-276-S1.xls-1T_vs_1C-Gene_Symbol
Caption: Our one-way ANOVA revealed **1**  Additional file 1We identified 1630 transcripts as being differentially expressed in the growth plate on days 1, 2 and 6 with one way ANOVA. The 1C, 2C, and 6C designations refer to the control group on days 1, 2, and 6, respectively. The 1T, 2T, and 6T designations refer to the thiram-fed group on days 1, 2 and 6, respectively. We have listed 82 transcripts in sheet 1T vs. 1C, 1385 transcripts in sheet 2T vs. 2C, and 429 transcripts in sheet 6T vs. 6C. A FC (gene expression level following administration of the thiram-containing diet compared with the control) greater than 2.0 represents upregulation, while an FC less than or equal to 2.0 represents downregulation. Ajusted p value was computed by the false discovery rate (FDR) of approximately 5% using Partek GS 6.4  Click here for file

Genes (808): ARRDC1, ATG13, CRISPLD1, TPM1, PDP1, SFRP4, BBS12, ITPKB, ORAI1, GUSB, NIBAN1, MRPS6, ATAD3A, CNOT6, FNDC3A, DTNA, SLC16A10, MSH6, TGFBI, CPNE8, ATF3, SEC23A, KHDRBS3, TMEM128, ABCF2, CDH1, ALDOC, PDCD4, TRIP13, NSUN3, SLC16A1, AK1, CD9, LGALSL, CACNG3, LCLAT1, SMOC2, PTP4A1, LOX, CHGA, LDAF1, DOCK11, CDK2AP1, EBF1, FAM120A, STAT3, SMCHD1, GALNT3, ECSCR, CENATAC, NAA50, TNFRSF6B, DYRK3, GEM, FAM13A, ARL13B, LINGO3, DENND10, PPP2R2B, CCP110, TMEM120B, UPP1, TNMD, SOCS7, HOXA3, CAMTA1, OGFRL1, STK17B, COL2A1, DUS2, CNOT2, MATN2, SPDL1, ANPEP, BPNT2, TCP11L1, PCSK5, BRCA1, HBE1, AKR7A2, FGFR2, RARA, PDE3B, CPNE3, DAAM2, CPE, UGDH, SNCB, SQLE, TANC1, SRRD, SLC35A3, MAPK12, KLHL3, MCAM, MCUB, PTPN3, GGCT, PRKCB, ZYG11B, RGS6, FYN, TCERG1L, POSTN, DCPS, SLC38A1, FRMD4B, TMEM100, VIL1, SMOX, JAK1, ANKRD26, ZNF414, WASHC3, CAVIN2, AKAP12, ADM, NEK2, G0S2, ABCB1, SLC23A2, NUF2, PUS10, EDN2, ARSH, NKTR, CTSH, SNAP91, RUSC2, PTPRK, ARHGEF6, OIT3, TCTN1, HPX, LBR, OGT, RSBN1, OXR1, MEF2C, FLNC, LRRC73, COQ10B, SNAI2, LSS, THPO, DCAF10, PHF20L1, MT4, AKIP1, TMEM61, TDRD7, IDI1, SLC2A1, DDAH1, UNC5C, COMTD1, TAMM41, SLC67A2, PHLPP1, CCL17, SMC4, SLC16A8, PPP1R27, CABLES1, DBNDD1, RORA, SEMA3F, ANGEL2, SLC17A9, ORC1, GRAMD2A, ZDHHC2, CACHD1, GRHL1, LRRC1, COA8, GAB2, CENPF, ANKRD11, PER3, SQSTM1, CENPE, VNN1, OSGIN1, DNAJA4, ANXA7, ABAT, ABHD2, CCDC88A, DST, SGSM2, SNRNP48, TSC22D3, MLIP, DCTD, S100B, TIPIN, TM9SF3, HELLS, CDO1, CYCS, DIO3, YPEL2, P4HA2, AEBP2, ST6GALNAC4, ALG14, ACLY, LRRC8D, MRPL10, AQR, INSIG1, PSME4, GART, RSPO3, GK5, SOCS3, TMEM117, TPM2, DR1, ELP4, MAP3K5, ELF3, SEL1L3, NMRAL1, INHBA, EPHX4, MTA1, PEX3, COQ8A, NOP56, NPEPPS, RGS2, STAM, INPP5K, TMEM35A, GNPTAB, SNCAIP, GCNT1, TNKS, FAM81A, SLC38A3, KCNK1, ID3, RTN4IP1, BEND5, RPL10A, PSMD7, IARS1, MYBL1, PIK3CA, ABLIM2, CSDC2, ENO2, HOXB1, TMEM119, GJB1, ARHGAP11A, MYLK2, KLF10, DIAPH3, SRBD1, FYTTD1, ANGPTL4, MARCKSL1, LARP1B, LPCAT3, MYO10, NELL2, UBR1, SLC31A1, LTBP1, ZNF277, ELOC, PDE12, YBX3, ARSJ, WNT6, BRD1, DBNDD2, AK4, UHRF1, JUN, CNKSR3, UBA5, WWC1, KLHDC1, TENT4B, OPRL1, GABRB3, PLXDC2, SNRNP25, GRAMD1B, LONRF2, PTGDS, B4GALNT4, NOP14, MATN4, SLC25A32, NSMCE1, SLC39A14, CSNK1G1, LINGO1, PAPPA, CADM1, LGALS3, CHN1, PPARD, FIBIN, COL27A1, DIPK1A, KLHL5, LIPA, SRP54, ASCC3, NKX3-2, BROX, LDLR, SRPK2, SEMA4B, PABIR1, MSL1, CASTOR2, SCHIP1, PFKFB3, POC1A, INPP4B, DEPDC1, VASH2, CIP2A, USP1, NUP43, SGO1, THBS1, CHKA, IRF6, CYB5R2, SERTAD2, UTP6, DBX2, NRBP1, LPAR1, ARMC9, GCAT, CHAC1, SCD, CNP, RERG, CWC22, PLA2G4A, UCHL1, PROCR, CPED1, ZFYVE19, CHCHD1, IFT88, COLEC12, ZNF217, MADD, LRFN5, VEGFA, HJURP, IL12A, NUDT6, NDRG1, LHX8, PTN, UTS2R, KIF11, STARD4, MAB21L2, GCH1, PTGS2, RCHY1, FTL, PDLIM4, P3H2, FUNDC1, SPTBN1, QSOX1, MLYCD, AVPR2, RPS12, KLF11, PTPN21, CDK13, FASN, NSDHL, PKNOX2, NPTX2, SFRP1, ATOSA, IL17D, EFNA2, IMPA1, NEK6, MXD4, NIM1K, PHF21A, PSCA, BRD9, MTHFD1L, DDX52, BEAN1, MLLT6, COLGALT2, SH3KBP1, MTHFD2, LACTB2, GXYLT1, CLIC2, JAG2, EPHB1, SLC38A2, SRL, ANTXRL, TPD52L1, MYCT1, GMNN, ZBTB1, ELOVL6, GPT2, PPAT, TIPARP, CDCA3, RAB28, CCDC59, PCYOX1, AZIN1, NFKBIZ, NUFIP1, TMBIM1, MDM2, DUSP1, HDAC1, GRIA3, OASL, ESF1, KIF4A, CBLN1, SLC9A6, CENPP, TMTC3, GMPPB, RAB27A, PSME3, RPL21, TIAM2, AKAP9, HMGCR, IL13RA1, PAM, PTCHD1, CLXN, PFKP, DCK, MAB21L1, SLC16A3, ACAT2, CAB39L, SPPL2A, NOC3L, MAN1B1, NUDT19, HOXA5, OXTR, ADAM12, RRAGD, DAB2IP, SLC9A7, BAG3, HK1, CDKL2, PLCG1, DNAJA1, RHOQ, FDPS, SLC47A1, FOXN2, SPEG, CPSF2, UBA7, PRMT3, DOP1B, BPTF, CKAP5, TSN, PARD3B, NCKAP5, PPP4R3B, ACVR1B, DHCR24, WFIKKN2, PLEKHO2, STRAP, SRSF3, NKX6-2, CASP6, PCYT2, REXO1, MGAT5, AKAP17A, DKK3, GSTA3, MID2, PNPLA3, SAMD10, ALG12, CA9, HSPA4L, CRIPT, NTPCR, ABI3, NVL, ZBTB16, MMP2, URB1, GNPDA2, PDPN, BTG2, USPL1, STXBP1, APBB1IP, DMD, ENTPD6, LIMD2, PLPPR5, LRCH2, MAP3K4, LOXL1, HMGCS1, SGK2, LIPG, RIPOR2, VMA21, TMEM156, MESP2, GALNT16, HS3ST1, ACTL6A, ZDHHC6, CDH3, MSRA, NT5DC1, NAMPT, TJP1, TNFRSF10B, ZDHHC23, CEBPB, ERO1A, HCCS, RICTOR, KCNMB4, TXNRD3, CPZ, LGI2, ZBED4, FARSB, PID1, DOP1A, SCARB1, LPIN1, RNF19B, HES1, HIP1R, RBPMS2, OPN5, CXXC5, GRHPR, TNS1, ACKR3, PLA2G10, BCLAF1, P4HA1, ENPP2, NCS1, DLGAP5, AGPAT3, HIPK3, CAB39, SEMA3E, SEMA3A, FBXO11, SNX30, VCAN, HVCN1, TNIK, HARBI1, HECTD2, SPTLC2, CAV2, HOXA4, CCDC80, NPY, EGLN3, DIO2, ABLIM3, CLK1, GABARAPL1, RHOB, RREB1, KLHL13, TFPI, COL4A5, CENPL, ZNF488, KCNK5, SCUBE3, CCDC47, JPH1, ANAPC16, CCDC88C, PPP2R3A, CYP1B1, BIRC2, ADIPOR2, KIF2C, ARHGAP31, ST3GAL5, KIF23, TEC, SLC61A1, MTFP1, SET, SCRN1, SLC2A3, INTS2, ITGA11, SEMA3B, DIS3, KTN1, KIAA0513, BHLHE40, PTH1R, PLSCR1, KIF5B, HNRNPM, BMP2, PLBD2, CDC45, AACS, CA4, SMPD3, EPAS1, F8, GOLIM4, POMK, CREB3L2, DDR2, FAM168B, CA12, LOXL3, MIS12, SLITRK2, HSP90AA1, TOM1L1, PHOSPHO1, PRICKLE1, ADARB1, GARNL3, B4GALT6, ADSL, SNAP47, COMT, RASL11A, PTTG1, SLC8A3, FANCL, COL9A1, SNAPC1, CSGALNACT1, CRYL1, BIRC6, SLC37A4, KIF15, MPC1, RRN3, DCAF4, RELCH, ASB9, EPDR1, PANX3, MANSC1, RASD1, DOK7, RNF144B, ATP10A, IGFBP4, HS2ST1, NCAPG, NDC80, INSC, GOLGA4, GRTP1, PXYLP1, GFPT1, TXNDC5, SNU13, IFI27L2, KLF5, NR0B1, BFAR, SOX8, ENC1, RDH12, PHF3, ACOT8, ZDHHC14, MLH1, NCALD, DUSP26, SLC2A5, LPCAT2, SLC16A9, PTGER3, LONRF3, STXBP6, LMBR1, PDSS1, LBH, PDE4B, SOCS2, FABP7, MAPK1, SEZ6L, ASRGL1, GDF5, ENPP6, PLEKHB2, HUS1, POGLUT3, MYO1D, TPH2, BAZ1A, CCK, CHST13, GALM, LRP12, BPNT1, TRRAP, OSGIN2, GLCCI1, DSCC1, PPP1R9B, DOT1L, MID1IP1, ID1, MEGF11, CCR6, POC1B, ARMC1, SEC24A, PUS1, BORA, HIC1, NAV2, AMD1, NRP1, MAP2K4, RXRA, RLBP1, PPP6R2, CUL5, VAT1L, MARVELD2, ZNF385B, POFUT4, BDH1, ITFG1, MICU1, GRAP, RINT1, ZAR1, LYAR, RTN1, RERE, PDXDC1, FNDC5, HGSNAT, SLC7A5, FLVCR2, HSPA2, RAPGEF3, SGK3, SETX, MFSD12, FXYD6, LRRC42, IGFBP2, PHYKPL, YWHAH, DNAJB14, BRAF, CHRD, CMKLR2, FAM13B, SAMD4A, CBFA2T2, ATXN10, MYOD1, APOA1, ECD, SCN4B, GRIN3A, KIF20A, WFS1, PPP6R3, FOXM1
Column: 1471-2164-14-276-S1.xls-2T_vs_2C-Gene_Symbol

Genes (220): B4GALT6, ID1, ATF3, SCD, RTN1, NPY2R, ARID5B, LUM, ANPEP, HK1, UTP25, DAB2IP, KLF10, SEMA6A, KTN1, TOM1L1, MMP9, AK4, MYOD1, SLC2A3, WDFY4, FGF13, ABAT, MINPP1, FNDC3A, TAGAP, COL3A1, ZBTB16, POSTN, FAM81A, RXRA, CSRP2, SNX10, TGIF1, ENO2, WDR41, BHLHE40, RGS2, OSGIN2, ASPN, SCG5, FABP5, LIPA, SFRP4, IL17REL, FAM13A, DENND5B, SPIRE1, SNRNP25, FTL, IL20RA, GEM, DOK7, PTPN5, ADSL, NPY, DBNDD2, SLC61A1, PFKP, PLBD2, CREM, HIC1, FAM168B, GNPAT, YEATS4, DOT1L, GRK5, SESN3, NIM1K, GJB1, TFPI, PPP6R2, AHNAK2, TCERG1L, LONRF2, RIPK2, FLNC, TNN, CNOT1, PLSCR1, CHGA, STAT3, PTN, FOXG1, MSL1, NT5E, NFKBIZ, KIF20A, MARCKSL1, DUSP1, IFI27L2, SLC7A6, TSC22D3, BRAF, CA9, LOXL4, INHBA, NKX6-1, KITLG, CAMK4, TOB1, NARF, RREB1, SBSPON, LY96, SLC38A4, CDH1, PTPN3, TMEM135, SPART, HIPK3, DUSP4, RAB43, SOCS3, G0S2, PNPLA8, COL4A5, HDAC1, CCL17, YPEL2, COL6A2, FN1, ELOVL7, COQ8A, STX7, ADAM12, SLC30A9, GAB2, PTGDS, FBLN1, CEBPB, SLC16A3, SNAPC1, SNCB, PTGS2, HS3ST1, MLIP, DKK3, SYT8, PAX3, VNN1, WFIKKN2, RARA, EEIG1, SOX3, ID3, CAVIN2, SMOX, PTGES, SUV39H2, FKBP5, TNFRSF11B, COL9A1, CCR6, GCNT4, ANGPT1, SLC6A2, ERO1A, IFRD1, PLAU, DOCK2, TXNDC5, RAP1GAP2, NAA30, PTGS1, SESN1, CCNG2, PCYOX1, TMEM61, HPX, COL8A1, FBXL2, LCP1, MMP13, FGF2, NT5DC1, HES1, DR1, STRAP, CD3D, CXCL12, LGI2, TBC1D8, EFEMP1, OASL, CMKLR2, CD9, BTG2, MANSC1, TAF9, SEMA3B, BEND7, SAMD4A, ATP6V0D2, SGK1, RAPGEF3, CD74, ADM, ORAI1, GABARAPL1, HOPX, RNF144B, NMRAL1, SEMA3F, PRKCH, PLA2G4A, AP3S2, MRPS6, CRTAC1, FGFR2, LOX, USP47, AP1S3, AP3D1, IL13RA1, RASD1, CHAC1, LAMP2, TNIP2, DUSP10
Column: 1471-2164-14-276-S1.xls-6T_vs_6C-Gene_Symbol

Paper: PMC3648502
